Gene lists read by software from the paper's tables and supplementary files (Rummagene). Names were converted to human gene symbols, whatever the organism studied; row order is not kept.

Genes (9): MRPS18B CARMIL1 TRIM26 SLC17A1 GSTA5 PPT2 PKHD1 ACOT13 DHX16
Column: ijms-25-05551.nxml-Table_2-Candidate_Gene

Genes (10): NPFFR2 ABCA10 SLC4A4 LIPC ABCA9 IL10RA RASGRP1 SLC1A2 SPON1 TAF4B
Column: ijms-25-05551.nxml-Table_4-Candidate_Gene

Paper: PMC11122073
